Paper: PMC5055187
Gene lists read by software from the paper's tables and supplementary files (Rummagene). Names were converted to human gene symbols, whatever the organism studied; row order is not kept.

Column: CAM4-5-2332-s001.docx-0-Supplementary_Table_1_Primers_and_probes_used_for_TaqMan_allelic_discrimination
Caption: Table S1. Primers and probes used for TaqMan allelic discrimination  Click here for additional data file
Genes (11): ERCC4, ERCC5, XRCC1, APEX1, ERCC1, XPA, ERCC3, FEN1, ERCC2, DDB2, RRM1
